Gene lists read by software from the paper's tables and supplementary files (Rummagene). Names were converted to human gene symbols, whatever the organism studied; row order is not kept.

Genes (219): ABCC3, ABTB2, ACOT6, ADM, ADORA1, ALDH3B1, ALOX15B, ANO3, ASGR1, B3GNT3, B3GNT7, B3GNT8, BBC3, BBLN, BID, CAMK2N1, CATSPERB, CCDC9B, CD164L2, CDC42EP1, CDH3, CDT1, CELF4, CHI3L1, CITED1, CNFN, CORO2A, CTSH, CXCL17, DAPK2, DCSTAMP, DDB2, DEPDC1B, DHDH, DHRS3, DLG4, DLL3, DOK7, DPP4, DTX4, E2F1, EGF, ENDOD1, ENPP1, EPHA10, EPHB1, EPHB3, EPS8, ERBB3, ETHE1, ETV4, ETV5, EYA2, FAM178B, FAM43A, FAXC, FHOD1, FN1, FOLR3, FOXN1, FREM2, FSD2, GABRB2, GALE, GALNT7, GATM, GDF15, GGCT, GJB3, GLRB, GLS2, GLT1D1, GOLGA7B, GOLT1A, GPRC5B, GRB7, HAGHL, HAPLN1, HMGA2, HPN, IER5L, IGF2BP2, IL36RN, INF2, IRF5, ITGA3, IYD, KCNQ3, KCP, KLC3, KLHL3, KLK1, KLK10, KRT19, L3MBTL4, LAD1, LAMB3, LCN2, LDHD, LEMD1, LGALS3, LIPH, LPAR5, LRRC2, LRRC75A, LY6E, LY6G6C, MACC1, MAD2L2, MANEAL, MAP3K6, MAPK8IP2, MET, MFGE8, MGAT4B, MPZL2, MROH6, MUC21, MVP, MXRA8, MYBPH, MYOT, MYT1, NAB2, NECTIN4, NGEF, NPC2, NPTXR, NR1D1, NRCAM, NUPR1, P4HA2, PAQR4, PC, PDE4C, PDE5A, PDE9A, PDLIM4, PDZD7, PERM1, PERP, PFKFB2, PHLDA2, PHLDA3, PLCD3, PLEKHG4, PLEKHN1, PLP2, PNMA3, POU2F3, PPARG, PRELID3A, PROS1, PRR15L, PRSS22, PSD3, PSG1, PTPRE, QPCT, RAB27A, RAP1GAP, RDH5, REN, RMI2, RNF157, RNF24, RTN4R, RXRG, RYR1, S100A1, S100A5, S100A6, SCEL, SCN1B, SDC4, SERINC2, SERPINA1, SLC2A4, SLC34A2, SLC35F2, SLCO4C1, SNTA1, SPINK2, SPINT1, SPTBN2, SRCIN1, ST3GAL5, STX11, SYNDIG1L, SYT12, SYTL1, TACSTD2, TBC1D2, TC2N, TEKT4, TGFA, TGFBR1, THRSP, TIMP1, TLCD1, TMC6, TMEM117, TMEM184A, TMEM79, TMEM98, TMPRSS6, TMT1B, TNNI1, TOP6BL, TPD52L1, TRIM47, UCN, UPP1, USP2, UST, VASN, VEPH1, WDR17, WTIP
Column: MOL2-9999-0-s003.xlsx-BRAF_p_V600E_vs_THYN-Switch_genes_in_thyroid_cancer_with_p_V600E_mutation_of_BRAF_gene; MOL2-20-2955-s004.xlsx-BRAF_p_V600E_vs_THYN-Switch_genes_in_thyroid_cancer_with_p_V600E_mutation_of_BRAF_gene

Genes (116): ABCC3, ADM, ALDH3B1, ANO3, ASGR1, B3GNT7, BBC3, BID, CAMK2N1, CDC42EP1, CDH3, CDT1, CNFN, CORO2A, DAPK2, DEPDC1B, DHRS3, DLG4, DTX4, E2F1, EGF, ENDOD1, ENPP1, EPHB1, EPHB3, EPS8, ERBB3, ETV5, FAM43A, FAXC, FHOD1, FN1, FOXN1, FREM2, FSD2, GABRB2, GALNT7, GATM, GGCT, GOLGA7B, GPRC5B, HAPLN1, HMGA2, IGF2BP2, INF2, ITGA3, IYD, KCNQ3, KLHL3, KLK10, KRT19, LAMB3, LDHD, LGALS3, LIPH, LRRC2, LY6E, MACC1, MAD2L2, MANEAL, MAPK8IP2, MET, MUC21, MXRA8, MYT1, NAB2, NECTIN4, NPTXR, PAQR4, PDE4C, PDE5A, PERP, PFKFB2, PHLDA2, PHLDA3, PLEKHG4, PLP2, POU2F3, PPARG, PRSS22, PSD3, PTPRE, QPCT, RAB27A, RNF157, RNF24, RTN4R, S100A1, SCN1B, SDC4, SERPINA1, SLC2A4, SLC35F2, SLCO4C1, SPTBN2, SRCIN1, ST3GAL5, STX11, SYNDIG1L, SYT12, TACSTD2, TGFA, TGFBR1, TIMP1, TMC6, TMEM117, TMEM184A, TMEM79, TMEM98, TPD52L1, TRIM47, USP2, UST, VASN, WDR17, WTIP
Column: MOL2-9999-0-s005.xlsx-Foglio1-Unnamed_5; MOL2-20-2955-s001.xlsx-Foglio1-Unnamed_5

Genes (120): ABCC3, ADM, ALDH3B1, ANO3, ASGR1, B3GNT7, BBC3, BID, CAMK2N1, CDC42EP1, CDT1, CORO2A, DAPK2, DDB2, DEPDC1B, DHRS3, DLG4, DOK7, DTX4, E2F1, EGF, ENDOD1, ENPP1, EPHB1, EPHB3, EPS8, ERBB3, FAM43A, FAXC, FHOD1, FN1, FSD2, GABRB2, GALNT7, GATM, GDF15, GGCT, GOLT1A, GPRC5B, HAPLN1, HMGA2, HPN, IGF2BP2, INF2, IRF5, ITGA3, IYD, KCNQ3, KLHL3, KLK10, LAD1, LDHD, LIPH, LRRC2, LRRC75A, LY6E, MACC1, MANEAL, MAPK8IP2, MET, MFGE8, MGAT4B, MUC21, MXRA8, NAB2, NPC2, NPTXR, P4HA2, PC, PDE4C, PDE5A, PERP, PFKFB2, PHLDA2, PHLDA3, PLCD3, PLEKHG4, PLP2, PNMA3, POU2F3, PPARG, PRR15L, PRSS22, PSD3, PTPRE, QPCT, RAB27A, RMI2, RNF157, RNF24, RTN4R, S100A1, S100A6, SCN1B, SDC4, SERPINA1, SLC2A4, SLC34A2, SLC35F2, SLCO4C1, SPTBN2, SRCIN1, ST3GAL5, TBC1D2, TGFA, TGFBR1, TIMP1, TMEM117, TMEM184A, TMEM79, TMEM98, TMPRSS6, TNNI1, TOP6BL, TPD52L1, USP2, UST, VASN, WDR17, WTIP
Column: MOL2-9999-0-s005.xlsx-Foglio1-Unnamed_6; MOL2-20-2955-s001.xlsx-Foglio1-Unnamed_6

Genes (101): ABTB2, ADM, ASGR1, BBC3, BID, CAMK2N1, CATSPERB, CDT1, CELF4, CORO2A, DDB2, DEPDC1B, DHRS3, DLG4, DTX4, E2F1, ENDOD1, ENPP1, EPHB1, EPHB3, EPS8, ERBB3, FAM43A, FAXC, FREM2, FSD2, GABRB2, GATM, GDF15, GGCT, GOLGA7B, GPRC5B, HAPLN1, HMGA2, IGF2BP2, INF2, ITGA3, IYD, KCNQ3, KLC3, KLHL3, KLK10, LAD1, LCN2, LDHD, LIPH, LRRC2, LRRC75A, MACC1, MANEAL, MAPK8IP2, MET, MFGE8, MUC21, NAB2, NECTIN4, NPTXR, NRCAM, P4HA2, PDE4C, PERP, PFKFB2, PHLDA2, PHLDA3, PLCD3, PNMA3, POU2F3, PPARG, PRR15L, PRSS22, PSD3, PTPRE, QPCT, RAB27A, RMI2, RNF157, RNF24, S100A1, SCN1B, SDC4, SERPINA1, SLC2A4, SLC35F2, SLCO4C1, SPTBN2, SRCIN1, TC2N, TGFA, TGFBR1, TIMP1, TMEM184A, TMEM79, TMEM98, TMPRSS6, TNNI1, UPP1, USP2, UST, VASN, WDR17, WTIP
Column: MOL2-9999-0-s005.xlsx-Foglio1-Unnamed_7; MOL2-20-2955-s001.xlsx-Foglio1-Unnamed_7

Genes (88): ADM, ASGR1, B3GNT7, BBC3, CAMK2N1, CDT1, CORO2A, DAPK2, DTX4, E2F1, ENDOD1, ENPP1, EPHB1, EPS8, ERBB3, ETV5, FAM43A, FAXC, FN1, FSD2, GALNT7, GATM, GDF15, GOLGA7B, GPRC5B, HMGA2, IGF2BP2, INF2, ITGA3, IYD, KCNQ3, KLHL3, KLK10, L3MBTL4, LAD1, LDHD, LIPH, LRRC2, MACC1, MANEAL, MAP3K6, MAPK8IP2, MET, MFGE8, MUC21, MVP, MXRA8, NAB2, NECTIN4, NPTXR, PDE4C, PERP, PFKFB2, PHLDA2, PHLDA3, PLCD3, PNMA3, POU2F3, PRELID3A, PRR15L, PRSS22, PSD3, PTPRE, QPCT, RAB27A, RNF157, RNF24, SCN1B, SDC4, SERPINA1, SLC2A4, SLC35F2, SLCO4C1, SPTBN2, SRCIN1, SYNDIG1L, TBC1D2, TGFA, TGFBR1, TIMP1, TMEM184A, TMEM79, TMPRSS6, TNNI1, USP2, UST, VASN, WDR17
Column: MOL2-9999-0-s005.xlsx-Foglio1-Unnamed_8; MOL2-20-2955-s001.xlsx-Foglio1-Unnamed_8

Genes (63): ABTB2, ASGR1, BID, CAMK2N1, CDT1, E2F1, ENDOD1, ENPP1, EPS8, FAM43A, FAXC, FHOD1, FN1, FSD2, GABRB2, GATM, GDF15, GGCT, GJB3, GOLGA7B, GPRC5B, GRB7, HAPLN1, HMGA2, INF2, ITGA3, IYD, KLC3, KLHL3, KLK10, LDHD, LGALS3, LIPH, LRRC2, MACC1, MANEAL, NAB2, NPTXR, PDE4C, PFKFB2, PHLDA3, PLCD3, POU2F3, PRR15L, PRSS22, PSD3, PTPRE, QPCT, RAB27A, RAP1GAP, RNF157, RNF24, SERPINA1, SLCO4C1, SPTBN2, SRCIN1, TIMP1, TMEM184A, TMPRSS6, TNNI1, UST, VASN, WDR17
Column: MOL2-9999-0-s005.xlsx-Foglio1-Unnamed_9; MOL2-20-2955-s001.xlsx-Foglio1-Unnamed_9

Genes (51): B3GNT7, BID, CAMK2N1, CDT1, CORO2A, E2F1, ENPP1, EPS8, ERBB3, EYA2, FAXC, FHOD1, FN1, GABRB2, GATM, GDF15, GPRC5B, HMGA2, IGF2BP2, INF2, ITGA3, IYD, KLHL3, KLK10, LDHD, LIPH, LRRC2, MACC1, MANEAL, MFGE8, NAB2, NPTXR, PDE4C, PFKFB2, PHLDA2, PHLDA3, PLCD3, POU2F3, PRSS22, PSD3, QPCT, RAB27A, RNF24, SLC35F2, SLCO4C1, SPTBN2, TMEM184A, TMEM79, TNNI1, VASN, WTIP
Column: MOL2-9999-0-s005.xlsx-Foglio1-Unnamed_10; MOL2-20-2955-s001.xlsx-Foglio1-Unnamed_10

Genes (36): EPHB1, ERBB3, FAXC, FHOD1, FSD2, GATM, GOLGA7B, HAPLN1, HMGA2, ITGA3, IYD, KRT19, LAD1, LAMB3, LDHD, MACC1, MANEAL, NAB2, NPTXR, NUPR1, PDE4C, PHLDA2, PHLDA3, PLCD3, POU2F3, PPARG, PRSS22, QPCT, RAB27A, RNF24, TGFA, TGFBR1, TMEM184A, TMEM79, TNNI1, WTIP
Column: MOL2-9999-0-s005.xlsx-Foglio1-Unnamed_11; MOL2-20-2955-s001.xlsx-Foglio1-Unnamed_11

Genes (26): CTSH, E2F1, ENPP1, FAM43A, FAXC, FN1, GATM, HMGA2, ITGA3, LDHD, MACC1, MANEAL, NPTXR, PDE4C, PHLDA3, PLCD3, PLEKHN1, POU2F3, RAB27A, RAP1GAP, RNF24, SERINC2, ST3GAL5, TGFA, USP2, WTIP
Column: MOL2-9999-0-s005.xlsx-Foglio1-Unnamed_12; MOL2-20-2955-s001.xlsx-Foglio1-Unnamed_12

Genes (20): BBC3, DAPK2, FHOD1, GALNT7, IL36RN, ITGA3, LDHD, LIPH, NPTXR, PDE4C, PERP, PLCD3, POU2F3, PTPRE, RAB27A, RNF24, SLC2A4, SLC34A2, TMEM184A, TNNI1
Column: MOL2-9999-0-s005.xlsx-Foglio1-Unnamed_13; MOL2-20-2955-s001.xlsx-Foglio1-Unnamed_13

Genes (12): ALDH3B1, DHRS3, EPS8, GLS2, MUC21, NAB2, NPTXR, PLCD3, PRSS22, RNF24, TGFBR1, TNNI1
Column: MOL2-9999-0-s005.xlsx-Foglio1-Unnamed_14; MOL2-20-2955-s001.xlsx-Foglio1-Unnamed_14

Genes (9): ADM, ENDOD1, GATM, GLS2, GRB7, ITGA3, POU2F3, SDC4, TNNI1
Column: MOL2-9999-0-s005.xlsx-Foglio1-Unnamed_15; MOL2-20-2955-s001.xlsx-Foglio1-Unnamed_15

Genes (5): ABCC3, CATSPERB, GATM, MFGE8, TNNI1
Column: MOL2-9999-0-s005.xlsx-Foglio1-Unnamed_16; MOL2-20-2955-s001.xlsx-Foglio1-Unnamed_16

Paper: PMC13398929
